Gene lists read by software from the paper's tables and supplementary files (Rummagene). Names were converted to human gene symbols, whatever the organism studied; row order is not kept.

Genes (5): EGFR CCND1 ESR1 MMP9 KIT
Column: v1.xml-TABLE_5-Key_target

Paper: PMC13786234
